Gene lists read by software from the paper's tables and supplementary files (Rummagene). Names were converted to human gene symbols, whatever the organism studied; row order is not kept.

Genes (47): AAAS, AHCTF1, CPSF6, GLE1, IPO11, IPO13, IPO4, IPO5, IPO7, IPO8, IPO9, KPNA1, KPNA2, KPNA3, KPNA4, KPNA5, KPNA6, KPNB1, MX2, NUP107, NUP133, NUP153, NUP155, NUP160, NUP188, NUP205, NUP210, NUP214, NUP35, NUP37, NUP43, NUP50, NUP54, NUP58, NUP62, NUP85, NUP88, NUP93, NUP98, RAE1, RANBP2, SEC13, SEH1L, TNPO1, TNPO2, TNPO3, TPR
Column: elife-35738-supp1.xlsx-Nup_NTR_Knockdown_Statistics_1-P_values_generated_from_two-tailed_paired_t_tests_for_data_represented_in_Figures_8-11; elife-35738-supp1.xlsx-Nup_NTR_Knockdown_Statistics_2-P_values_generated_from_two-tailed_unpaired_t_tests_for_data_represented_in_Figures_8-11
Caption: set of statistical analyses of all quantitative data in the manuscript is given in **Supplemental file 1**  Statistical analyses.Tab 1. Figure 1 statistics. P values generated from two-tailed paired t tests for data represented in Figure 1. Tab 2. Nup and NTR knockdown statistics 1. P values generated from two-tailed paired t tests for data represented in Figures 8–11, addressing significance within experiments. Tab 3. Nup and NTR knockdown statistics 2. P values generated from two-tailed unpaired t tests for data represented in Figures 8–11, addressing significance between experiments. Tab 4. Figure 8 additional statistics. P values generated from two-tailed paired t tests for data represented in Figure 8—figure supplements 2D and 3A–C

Genes (49): AAAS, AHCTF1, CPSF6, GLE1, IPO11, IPO13, IPO4, IPO5, IPO7, IPO8, IPO9, KPNA1, KPNA2, KPNA3, KPNA4, KPNA5, KPNA6, KPNB1, MX2, NDC1, NUP107, NUP133, NUP153, NUP155, NUP160, NUP188, NUP205, NUP210, NUP214, NUP35, NUP37, NUP43, NUP50, NUP54, NUP58, NUP62, NUP85, NUP88, NUP93, NUP98, POM121, RAE1, RANBP2, SEC13, SEH1L, TNPO1, TNPO2, TNPO3, TPR
Column: elife-35738.nxml--Gene_symbol
Caption: BioRad Laboratories or nitrocellulose (GE Healthcare). Membranes were incubated with the antibodies listed in **Table 3**  Antibodies utilized in this investigationALADINCPSF6ELYSGAPDHKPNA1KPNA2LAMIN B1MX2MYCtagNDC1NUP107NUP133NUP153NUP155NUP160NUP188NUP205NUP210NUP214NUP35NUP37NUP43NUP50NUP54NUP62NUP85NUP88NUP93NUP98NUPL1HIV-1 p24POM121RAE1RANBP2SEC13TNPO1TNPO3TPRTUBULIN

Genes (35): AAAS, AHCTF1, CPSF6, GAPDH, KPNA1, KPNA2, MX2, NDC1, NUP107, NUP133, NUP153, NUP155, NUP160, NUP188, NUP205, NUP210, NUP214, NUP35, NUP37, NUP43, NUP50, NUP54, NUP58, NUP62, NUP85, NUP88, NUP93, NUP98, POM121, RAE1, RANBP2, SEC13, TNPO1, TNPO3, TPR
Column: elife-35738.nxml--Reactivity

Paper: PMC6101944
